Paper: PMC6323150
Source: Rummagene, which extracts columns of genes from supplementary tables. Genes are given as human symbols even where the study used another organism, and not in the table's order.

Column: main.nxml--Formulation_code
Caption: characteristics of uncoated zinc pectinate beads containing pterostilbene is given in Tables 3 and **4**  Characterization of zinc pectinate beads (Mean ± SD, n = 3)F1F2F3F4F5F6F7F8F9F10F11F12
Genes (10): F2, F3, F7, F5, F12, F9, F10, F8, F11, ATP5PF
